Gene lists read by software from the paper's tables and supplementary files (Rummagene). Names were converted to human gene symbols, whatever the organism studied; row order is not kept.

Genes (5): CHEK2, FOXL2, NOTCH1, TERT, TP53
Column: CTM2-16-e70568.nxml-TABLE_5-Unnamed_0

Paper: PMC12789897
